Gene lists read by software from the paper's tables and supplementary files (Rummagene). Names were converted to human gene symbols, whatever the organism studied; row order is not kept.

Genes (690): ABCA2, ABHD8, ACAA1, ACADVL, ACAP3, ACBD4, ACIN1, ACSF2, ACTN4, ACTR3, ADA, ADAM10, ADAM15, AFAP1, AGAP6, AGFG2, AGPAT1, AGPS, AGRN, AHNAK, AJUBA, AKAP8L, AKT1S1, ALDH3B1, AMPD2, ANAPC2, ANAPC7, ANKHD1-EIF4EBP3, ANXA11, ANXA6, APLP1, ARF3, ARFGAP1, ARGLU1, ARMC10, ARMC6, ARMCX3, ARPC1B, ASPH, ASPSCR1, ATAD3A, ATP13A1, AVEN, B4GALNT4, B4GALT2, B4GALT7, BAG3, BAHD1, BAK1, BBC3, BCAM, BCAT2, BCL9L, BEX1, BHLHE40, BMP1, BORCS6, BRAT1, BSG, BST2, C11orf86, C19orf33, C1R, C1RL, C5AR2, C6orf136, CAMLG, CAPG, CAPN1, CAPN10, CAPN2, CAPNS1, CASC3, CAVIN3, CBX6, CBX8, CC2D1A, CCDC106, CCDC107, CCDC22, CCDC28B, CCDC51, CCDC9, CCNF, CD151, CD320, CD99L2, CDC42EP1, CDCA4, CDK10, CDK5RAP3, CDK9, CDT1, CDV3, CEBPB, CFAP298, CFL1, CHAF1A, CHID1, CHST12, CIB1, CIRBP, CITED2, CITED4, CKB, CLASRP, CLK3, CLMB, CMIP, CNNM3, CNOT11, CNOT12, CNPY2, COL5A1, COL5A2, COL7A1, COLGALT1, COPE, COPRS, COQ4, COQ8B, CREBL2, CSNK1D, CTDNEP1, CTDSP1, CTSD, CTSF, CTSZ, CUL7, CXXC1, CYBA, DCAF8, DCTN3, DDIT4, DEAF1, DENND1A, DGCR6, DGCR6L, DGKZ, DHRS3, DIABLO, DIAPH1, DMAP1, DMPK, DNAJB2, DPH1, DTNBP1, DUS3L, DVL1, DVL2, E2F1, EBPL, EEF1A2, EEF1D, EGFL7, EHD1, EHD2, EHD4, EID1, EID2, EIF4G1, ELL2, EMC10, ENO3, EPHA2, EPHB4, EPPK1, ERBB2, ERO1A, ERP29, ESRP2, EVL, FADD, FAM120C, FAM174A, FAM89B, FASTK, FBXL16, FBXO31, FBXW4, FDX2, FGFRL1, FHL3, FKBP10, FLNA, FLNB, FLYWCH2, FN3K, FPGS, FRA10AC1, FSCN1, FXR2, G6PC3, G6PD, GAA, GALK1, GALNT2, GALNT7, GAS2L1, GDI1, GET3, GGA2, GIGYF1, GIT1, GNAI1, GNAS, GNB5, GNL1, GPANK1, GPATCH3, GPN2, GPSM2, GRAMD4, GRIPAP1, GSE1, GTF2E2, GTF2F1, GTF3C5, GTPBP6, GYS1, H1-10, H2AX, HACL2, HAGH, HARS1, HDAC5, HDAC6, HDGF, HDLBP, HEBP1, HES4, HINT2, HK1, HK2, HMGA1, HOMER3, HOOK2, HPDL, HRAS, HSD17B10, IDH2, IER5, IER5L, IFI27L2, IFRD2, IGF2BP2, IGHMBP2, IL4R, INCENP, INF2, INTS3, IQCJ-SCHIP1, IRAK1, IRF2BP1, IRF2BP2, ISG15, ITGA3, ITGA5, ITGB5, ITPR3, ITPRID2, ITPRIPL2, JOSD1, JUND, JUP, KAT2A, KAT8, KATNB1, KCNQ1, KDM2A, KDM5C, KIF1C, KIF3B, KIFBP, KIFC1, KLC2, KLC4, KLF5, KLHDC4, KMT5C, KPNA4, KRT10, KRT7, KRT8, LAMB2, LAPTM4B, LDB1, LDLR, LDOC1, LENG9, LIMK1, LMNA, LONP1, LOXL2, LRFN4, LRPAP1, LRRC59, LRRC8A, LSM7, LTBR, LUC7L, LY6E, LYSMD1, MANF, MAP2K7, MAP3K10, MAPKAPK3, MARVELD1, MAU2, MB, MBD1, MBD6, MCF2L, MCM2, MCM5, MCM7, MCM8, MCRS1, MDC1, MDFIC, MECP2, MED11, MED15, MED29, MELTF, MESP1, METRNL, MIGA2, MINK1, MISP, MORC2, MPHOSPH8, MPST, MRC2, MRPL37, MSANTD3-TMEFF1, MSI2, MSLN, MTDH, MTG2, MTSS2, MVB12A, MVP, MXD3, MXD4, MXRA7, MYBBP1A, MYC, MYG1, MYL6B, MZT2A, NAIF1, NAT9, NCCRP1, NDUFA8, NDUFB8, NECAB3, NELFCD, NENF, NEURL4, NFE2L1, NFKB2, NFS1, NHSL3, NIBAN2, NISCH, NLGN2, NOC4L, NOTCH2, NPDC1, NPR1, NR4A1, NSMCE3, NUCB1, NUCLEOLIN, NUDT1, NUDT14, NUDT8, NUDT9, OBSL1, OCIAD2, OGFOD2, OGFOD3, OPLAH, OTUD5, OXLD1, P4HA3, P4HTM, PABPC4, PACS1, PACSIN2, PACSIN3, PAF1, PAFAH1B1, PAGR1, PAQR4, PAXX, PBXIP1, PCED1A, PCSK1, PCSK9, PDE2A, PDF, PDLIM7, PELP1, PEX16, PEX5, PFKM, PGGHG, PGRMC2, PHF1, PHF21A, PHF23, PHGDH, PI4KB, PICALM, PIEZO1, PIK3R2, PIN1, PIP4K2B, PIP4P1, PITPNA, PITX1, PKIG, PKMYT1, PKN3, PKP3, PKP4, PLCB3, PLCD3, PLD3, PLEC, PLIN3, PLK1, PLXNA1, PMEPA1, PMM1, PMPCA, PODXL, PODXL2, POLA2, POLD1, POLD4, POLL, POLR1G, POLR3GL, POLRMT, PPP1CA, PPP1R10, PPP1R12C, PPP1R13L, PPP1R14B, PPP1R18, PPP1R37, PPP5C, PQBP1, PRKAR1B, PRKCSH, PRMT2, PROSER2, PRPF6, PRSS21, PSMB6, PSMC5, PSMD2, PTGFRN, PTOV1, PTPN12, PTPRF, PTPRS, QDPR, QSOX1, QSOX2, QTRT1, R3HCC1, R3HDM2, RAB11B, RAB17, RAB24, RAB26, RAB40C, RABL6, RAD51, RALBP1, RALY, RANBP3, RAP1GAP2, RBM10, RBM6, RCC1, RCC2, RCCD1, RDH10, RELA, REPIN1, RETREG2, RHOD, RHPN1, RIPK2, RMI2, RMND5B, RNASEH2C, RNF149, RNF166, RNPEPL1, RPP25, RPS19, RPS6KA4, RPTOR, RRBP1, RRS1, RUMY2, RXRA, RXRB, SACK1A, SACK1H, SAFB, SAFB2, SAP30L, SART3, SAV1, SBNO2, SCARA3, SCRIB, SCRN2, SDC1, SDHAF1, SDR39U1, SDSL, SEC14L1, SENP3, SENP6, SEPHS1, SERP1, SERPINH1, SEZ6L2, SFN, SFSWAP, SGTA, SH2B1, SH3KBP1, SIL1, SIPA1, SIRT6, SIX5, SLC10A3, SLC16A3, SLC1A5, SLC25A10, SLC25A11, SLC25A28, SLC2A11, SLC2A4RG, SLC39A1, SLC43A2, SLC44A2, SLC75A1, SLC7A5, SMARCA2, SMARCD1, SMDT1, SMOX, SNRNP35, SNRNP70, SNTB1, SOX12, SOX4, SPAG7, SPATS2, SPC24, SPG7, SPIN2B, SPINDOC, SPIRE2, SPOUT1, SPRYD3, SPTBN2, SREBF1, SSBP4, SSH3, ST14, ST3GAL4, STARD3, STAT5B, STEAP3, STK11IP, STX16, STXBP1, SUGP2, SUN2, SUPT6H, SURF1, SURF2, SYT12, TAOK2, TAP2, TAPBP, TCEA2, TCIRG1, TEAD3, TEAD4, TEDC2, TENT5A, TERF2IP, TFAP2A, TFCP2, THRA, THTPA, TIMM29, TIMM44, TK1, TKT, TLE5, TMEM158, TMEM259, TNFRSF12A, TNFRSF1A, TNNT1, TNPO2, TONSL, TP53I13, TP53I3, TPBG, TRIM41, TRIM47, TRIP10, TRIP6, TRUB2, TSEN54, TSPYL1, TSPYL2, TSR2, TTC19, TTC7A, TTYH3, TXNDC15, TYK2, TYMP, TYRO3, UBALD1, UBE2M, UBTF, UBXN11, UBXN6, UCK1, ULK1, ULK3, UNC50, UNC93B1, UPF3A, URGCP, USB1, USF2, USH1C, USP11, USP21, VAMP2, VASP, VCL, VGLL4, WBP1, WDR13, WDR5, WDR6, WNT10B, WRAP53, WSB2, WWOX, XAB2, YAP1, YBEY, YBX1, YBX3, YIPF2, YJU2, YTHDF1, ZBTB4, ZCCHC3, ZFP36L1, ZFYVE27, ZNF428, ZNF48, ZNF512B, ZNF579, ZNF580, ZNF692, ZNF740, ZNF76, ZSWIM8, ZYX
Column: Table_1.xlsx-S1-gene
Caption: (n = 56), taking into account both PFS and OS. We identified 695 genes (**Table S1**)  Click here for additional data file

Genes (571): ABCA2, ABHD8, ACAA1, ACSF2, ACTN4, ACTR3, ADA, ADAM10, ADAM15, AFAP1, AGPS, AGRN, AHNAK, AJUBA, AK4, AKT1S1, ALDH3B1, ALDOA, ALKBH7, ALPI, ANAPC2, ANKRD9, ANXA11, ANXA6, APLP1, APOL2, ARFGAP1, ARMC10, ARMC6, ARPC1B, ARRB2, ASPH, ASPSCR1, AVPI1, B3GAT3, B4GALNT4, B4GALT2, B4GALT7, BAG3, BAK1, BCAM, BCAT2, BCL3, BCL9L, BEX1, BHLHE40, BMP1, BNIP2, BORCS6, BRAT1, BSG, BST2, C11orf86, C19orf33, C1R, C1RL, C1orf122, C5AR2, CA9, CAMLG, CAPG, CAPN1, CAPN2, CBX6, CBX8, CCDC106, CCDC28B, CCNF, CD151, CD320, CD68, CD99, CD99L2, CDC42EP1, CDCA4, CDK9, CDV3, CEBPB, CEP170B, CFL1, CHAF1A, CHCHD6, CHID1, CHLSN, CHST12, CIB1, CIRBP, CITED2, CITED4, CKB, CLINT1, CLMB, CNOT11, CNOT12, CNPY2, CNPY4, COL5A1, COL5A2, COL7A1, COLGALT1, COPE, COPRS, COQ4, COQ8B, CREBL2, CTDNEP1, CTDSP1, CTSF, CXXC1, CYBA, DACT2, DCTN3, DCXR, DDIT4, DDRGK1, DECR2, DENND1A, DGCR6, DGCR6L, DGKZ, DHRS3, DIAPH1, DMAP1, DNAJB2, DNM2, DOLK, DPH1, DVL1, DVL2, DYNC2I2, E2F1, EDF1, EEF1A2, EGFL7, EHD1, EHD2, EID1, EID2, EIF4G1, ELL2, EMC10, ENAH, ENDOG, EPHA2, EPHB4, EPPK1, ERBB2, ERO1A, ERP29, ESRP2, ESRRA, ESYT2, FADD, FADS2, FAM120C, FAM174A, FAM50A, FARP1, FBLN1, FBXL16, FBXL19, FBXO31, FBXW4, FDX2, FGFR2, FGFRL1, FLNB, FLYWCH2, FN3K, FRAT2, FSCN1, FXR2, G6PC3, G6PD, GAA, GADD45GIP1, GALNT2, GALNT7, GATAD2A, GDI1, GET3, GNAS, GNB5, GNL1, GPANK1, GPR153, GPSM2, GTF2E2, GTF2F1, GTF2IRD1, GTF3C5, GTPBP1, GTPBP2, GTPBP6, H2AX, HAGH, HDAC5, HDAC7, HDGF, HDLBP, HEBP1, HECTD3, HINT2, HK1, HK2, HLA-C, HMGA1, HPDL, HRAS, HSD17B10, HSPBP1, ICAM5, IDH2, IER5, IFI27L2, IGF2BP2, IL4R, INCENP, INF2, IRAK1, IRF2BP1, ISG20, ITGA3, ITGA5, ITGB5, ITPR3, ITPRID2, ITPRIPL2, JOSD1, JUND, JUP, KCNQ1, KDM2A, KIFBP, KIFC1, KLC2, KLF5, KLHDC4, KPNA4, KRT10, KRT7, KRT8, LAGE3, LAPTM4B, LASP1, LDLR, LENG9, LGR4, LIMK1, LMNA, LONP1, LOXL2, LRP11, LRP8, LRPAP1, LRRC59, LRRC8A, LSM7, LY6E, MAN1B1, MAP2K2, MAP3K10, MARK2, MBD2, MBD3, MCF2L, MCM2, MCM5, MCM8, MDFIC, MED11, MED15, MELTF, METRN, METRNL, MISP, MPST, MPZL1, MRC2, MRM3, MRPL37, MRPL4, MRPL41, MRPS26, MSLN, MSRB2, MTA2, MTG2, MTSS2, MVP, MXD3, MXD4, MXRA7, MYG1, MYL6B, MYPN, NADK, NAT14, NAT9, NCCRP1, NDUFA8, NDUFB7, NDUFB8, NDUFS6, NECAB3, NENF, NEURL4, NFKB2, NHSL3, NIBAN2, NISCH, NOC4L, NOTCH2, NPDC1, NPR1, NRARP, NUCB1, NUCLEOLIN, NUDT14, NUDT8, NUPR1, OCIAD2, OGFOD3, OPLAH, OSBPL5, OTUD5, OXLD1, P4HA3, P4HTM, PABPC4, PACS1, PACSIN2, PACSIN3, PAF1, PAFAH1B1, PAQR4, PAXX, PBXIP1, PCBP1, PCSK1, PCSK9, PDLIM7, PELP1, PEX16, PFKM, PGGHG, PHF23, PICALM, PIEZO1, PIK3R2, PIM3, PIN1, PITPNA, PITX1, PKIG, PKMYT1, PKP3, PKP4, PLCB3, PLCD3, PLD3, PLEC, PLK1, PLXNA1, PMEPA1, PMM1, PMPCA, PNPLA6, PODXL, PODXL2, POLA2, POLD4, POLR3GL, POLRMT, PPAN-P2RY11, PPP1CA, PPP1R12C, PPP1R13L, PPP1R14B, PPP1R18, PQBP1, PRKAR1B, PRKCSH, PRPF6, PRR13, PRRC2C, PRSS21, PSMB6, PSMC5, PTDSS2, PTGES2, PTGFRN, PTOV1, PTPN12, PTPRF, PTPRS, PVR, QDPR, QSOX1, QSOX2, QTRT1, R3HCC1, RAB11FIP1, RAB17, RAB26, RABL6, RAD51, RALBP1, RALY, RANBP3, RAP1GAP2, RARG, RBM10, RCC1, RCC2, RCCD1, RDH10, RELA, REPIN1, RETSAT, REX1BD, REXO4, RHOD, RIPK2, RMI2, RNASEH2C, RNF149, RNF25, RNPEPL1, RPP25, RPS6KA4, RPTOR, RRBP1, RUMY2, RXRA, SACK1A, SACK1H, SAFB2, SAV1, SBNO2, SDC1, SDHAF1, SDSL, SENP3, SEPHS1, SERP1, SERPINH1, SEZ6L2, SFN, SGTA, SH3KBP1, SIL1, SIPA1, SIX5, SLC10A3, SLC16A3, SLC1A5, SLC25A11, SLC2A11, SLC39A1, SLC43A2, SLC44A2, SLC75A1, SMDT1, SMOC1, SMOX, SNRNP35, SOX12, SOX4, SPAG7, SPC24, SPIRE2, SPOUT1, SPRYD3, SPTBN2, SREBF1, SSBP4, SSH3, ST14, STAT5B, STAT6, STEAP3, STK24, STX4, STX6, STXBP1, SUN2, SURF1, SURF2, SYT12, TAP2, TAPBP, TCEA2, TCIRG1, TEAD3, TEAD4, TENT5A, TERF2IP, TFAP2A, THOP1, TIMM13, TK1, TKT, TLE5, TMEM160, TMEM203, TNFRSF12A, TNFRSF1A, TNIP2, TNNT1, TOB2, TONSL, TP53I13, TP53I3, TPBG, TPGS1, TRAF7, TRIM47, TRIM8, TRIP10, TRIP6, TRUB2, TSEN54, TSPYL1, TSPYL2, TSR2, TSSC4, TTC19, TTC7A, TTLL12, TTYH3, TXNDC15, TYMP, TYRO3, UBE2M, UBXN6, UCK1, UNC93B1, UPF3A, USB1, USF2, USH1C, USP11, VAMP2, VASP, VAT1, VCL, VGLL4, WDR18, WDR5, WRAP53, XAB2, YAP1, YBEY, YBX1, YBX3, YIF1A, YJU2, ZBTB4, ZBTB7B, ZCCHC3, ZFP36L1, ZFP91, ZNF358, ZNF385A, ZNF428, ZNF48, ZNF579, ZNF580, ZSWIM9, ZYX
Column: Table_1.xlsx-S2-gene
Caption: (n = 56), taking into account both PFS and OS. We identified 695 genes (**Table S1**)  Click here for additional data file

Genes (88): ADA, ADAM15, AHNAK, ALDH2, ALDH3B1, APLP1, BEX1, C19orf33, CARD10, CASP14, CBX6, CCDC106, CCHCR1, CD99L2, CDC42EP1, CIRBP, CITED2, CLMB, CLU, COL5A1, EVL, FAM174A, FBXL16, FHIP1B, FLNA, FRAT2, FSCN1, GAS1, GLIS2, GNAI1, GNAS, GPC1, GTF2E2, HDAC5, HEBP2, KAZALD1, KLC4, LDOC1, LMNA, LOXL2, LRPAP1, LY6E, MDFIC, MPZL1, MRC2, MVP, NANS, NFKB2, NOTCH2, P4HTM, PACSIN3, PDLIM7, PKIG, PLD3, PLEKHJ1, PLXNA1, PMEPA1, PMM1, PNKD, PODXL, PPL, PTPRS, RAB26, RDH10, RILP, RPP25, SACK1A, SELENBP1, SFN, SLC1A5, SLC29A2, SLC43A2, SMOC1, SOX12, SPTBN2, STC2, STEAP3, STXBP1, TAF10, TK1, TM9SF3, TMEM158, TP53I13, TRADD, TSPYL2, UNC93B1, USP11, ZFP36L1
Column: Table_1.xlsx-S3-probe
Caption: (n = 56), taking into account both PFS and OS. We identified 695 genes (**Table S1**)  Click here for additional data file

Genes (235): ABCA13, ABCB1, ABTB3, ACAN, ACOT12, ADAM2, ADAMTS12, ADAMTS16, ADAMTS18, ADAMTSL4, ADGRA3, ADGRD1, ADGRG4, ADRA1A, AFF3, AHNAK, AMFR, ANKRD24, ANO3, ARHGAP32, ARHGAP36, ARID1A, ASTN1, ASTN2, ATM, ATP12A, ATRNL1, ATRX, BEND2, BIRC6, BMP1, BRAF, BRINP2, CACNA1B, CACNA1C, CACNA1G, CARD11, CBLL2, CDH8, CDKN2A, CELSR1, CHD6, CHML, CMYA5, CNIH3, COL11A1, COL18A1, COL22A1, COL24A1, COL4A5, COL6A2, COL6A6, CPB1, CTNND2, CUBN, CYP2R1, DENND1A, DEPDC1, DLEC1, DMBT1, DMXL1, DNAH10, DNMT3A, DOCK2, DSCAM, DSCAML1, DST, ECT2, ENC1, FAM135B, FAM184A, FAT2, FAT4, FBN2, FCGBP, FLG, FLNC, FMN2, FMNL3, FN1, GABRB3, GALNT18, GALNT5, GBA3, GLI3, GNAS, GREB1, GRID2, GRIK2, GRM1, HAUS5, HCN1, HDAC9, HECW2, HNF1B, IFT46, IL4R, IMP3, INSM1, IRX6, ITGA6, KATNIP, KCNA4, KCNA6, KCNH4, KCNQ3, KDM4C, KDM6A, KHDRBS2, KIAA1210, KIAA1217, KIF27, KIF4B, KLF4, KLK15, KMT2A, KMT2C, KMT2D, KRAS, L3MBTL2, LCE4A, LRBA, LRP1, LRRC7, LRRK2, MAGEB6, MAP3K21, MAP3K5, MCF2L, MED12L, MEFV, MEGF8, MEN1, MGA, MIB1, MUC16, MUC17, MUC2, MYH4, MYO15A, MYO5A, MYOM2, NCAPD3, NIBAN1, NIBAN3, NLRP13, NLRP8, NOS1, NYNRIN, OBSCN, OR5H1, OTOF, PAPPA2, PBRM1, PCDH15, PCDHA7, PCDHB13, PCDHB7, PCDHGB7, PEG3, PHLDB2, PIK3CA, PLD5, PLXNA2, PLXNB1, PMEPA1, PREX1, PREX2, PRPF8, PRSS1, PSG7, PTPRE, PXDN, RELN, RGPD3, RIN2, RINT1, RNF43, ROBO2, ROBO3, RPS6KB2, RREB1, RYR1, RYR2, SCN9A, SCRIB, SDK1, SF3B1, SGCD, SH3TC1, SHROOM4, SLC12A2, SLC5A2, SMAD4, SMCHD1, SORCS1, SORCS2, SPEN, SRFBP1, SRGAP1, STAB1, STAG2, STK11, SYNE1, SYT3, TBC1D9, TECPR1, TENM3, TIAM1, TIAM2, TMEM132D, TMEM198, TMEM26, TMEM52, TNR, TOX2, TP53, TPTE, TRIM58, TRIOBP, TRPC6, TRPM1, TRPM2, TSHZ3, TTN, UGT1A4, USH2A, USP28, XRN1, XYLT1, ZFYVE26, ZNF184, ZNF569, ZNF585A, ZNF681
Column: Table_1.xlsx-S5-Gene_Mutated
Caption: (n = 56), taking into account both PFS and OS. We identified 695 genes (**Table S1**)  Click here for additional data file

Paper: PMC10025374
